Source: Rummagene, which extracts columns of genes from supplementary tables. Genes are given as human symbols even where the study used another organism, and not in the table's order.

Genes (21): APPL1 EIF3G SMARCA4 RBCK1 NOAZFP SMARCC1 CPEB2 SEPTIN7 ANKRD36 ITIH3 OSBPL2 C10orf53 ATP6V1A GAS2 KIF26B MT-CYB DDX3Y RALGAPB SLC30A9 TJP1 CDHR2
Column: 41598_2019_48441_MOESM1_ESM.docx-2-Gene_Symbol
Caption: derived from Jodar et al, is known34. Similarly, the high-quality MARS samples (Supplementary Table **S1**)  Supplementary information

Genes (8): CFAP251 TEKT2 DDX4 ATP1A4 CFAP44 TEKT5 DNAJA1 DRC7
Column: 41598_2019_48441_MOESM1_ESM.docx-4-B1HB2_arm_1
Caption: derived from Jodar et al, is known34. Similarly, the high-quality MARS samples (Supplementary Table **S1**)  Supplementary information

Paper: PMC6711971
